Paper: PMC10011014
Source: Rummagene, which extracts columns of genes from supplementary tables. Genes are given as human symbols even where the study used another organism, and not in the table's order.

Column: sextrans-2022-055458supp001.pdf-0-Unnamed_0
Genes (7): CCL5 CRP ICAM1 IL6 IL7 SLPI VEGFA
